Paper: PMC12358618 (part 2 of 3)
Gene lists read by software from the paper's tables and supplementary files (Rummagene). Names were converted to human gene symbols, whatever the organism studied; row order is not kept.

Column: 41598_2025_15242_MOESM1_ESM.xlsx-MEyellow-ensembl_gene_id
Genes (720): SLC48A1, EFCAB14, ERMN, ABCA8, ZNF146, PIP4K2A, TANC1, MOG, GJC2, HIPK2, PLD1, MYO1E, CIRBP, SELENOP, ENPP2, MOSPD2, ERI2, FRYL, PHLDB1, ZNF664, TRMO, BTD, RAB24, TMTC2, MCM7, IGSF1, ZNF691, FBXO7, CCDC88A, ARHGAP28, LACC1, MAP6D1, KLHDC8B, CYTH1, SPATA6, ZBTB37, PTP4A2, SRRM1, PI4K2A, KCNH8, SLC10A2, PHIP, HHIP, S1PR5, LHPP, RHOF, CREB5, ATG4C, TRIM3, DAAM2, SEMA4D, ALDH1A1, AKAP19, UBXN11, CDKN1B, MYBL1, SHTN1, ASPA, JAM3, TCF12, NEK3, DPF1, GPSM2, MOBP, SLC7A6OS, PRRC1, TP53INP2, KIF1C, SGK1, CPT2, TMC7, BCKDHB, OTUD7B, SGK3, CCDC121, HARBI1, TRIM4, COLGALT2, THBS2, CPPED1, CD38, TPRN, SVEP1, KANK4, ZDHHC20, GUSB, ZNF77, JPH1, MAT2A, TJP2, PRR19, NOTCH1, EFHD1, ACHE, TSPAN17, ZNF397, KCND3, TGFA, BHLHE41, CLCA4, DOCK9, CHST3, ZGRF1, CYP27A1, ZNF518A, CHD1L, TP53INP1, SFT2D1, PHACTR4, SLC6A8, PRR5L, SLC44A1, EDIL3, PLAAT3, ZNF300, HSPA2, C1orf198, BCL9L, BACE1, GGCT, TOB2, SLC25A42, MRAS, NOL8, FCSK, ANP32B, AQP1, SOX8, PHLDA3, BIN1, DMBT1, OPALIN, ATP11A, TRERF1, FHIP1A, THADA, TASOR, FAM229B, CENPB, WSCD1, NHSL3, GOLGA7, ANKHD1, URI1, TAF7L, LSMEM2, RASGEF1A, THAP9, ANO4, PIGO, PLPP2, RIMBP2, TMEM144, CPLANE2, CNKSR3, PLEKHH1, ZNF83, AIF1L, MYRF, TWIST1, ANKRD40, BBX, ADGRE5, TRMT10B, C19orf12, MTA3, SEPSECS, HIPK1, MAST1, SPSB2, SLC35B2, ANP32A, SLC22A15, PCBP3, ETAA1, HDAC11, LIPT1, PIBF1, PCSK6, ZFP57, DDRGK1, CDC42EP2, KATNA1, IFT140, CDKAL1, TMEM254, DRC8, PLP1, PRPF3, DLG1, WIPF1, TTLL7, PTER, MPST, SYT9, LZTS2, ADARB1, SNX6, TMEM218, SLC35D2, PXK, BBIP1, ZEB2, PTGR2, PACC1, NFYA, SLC29A4, GTF2IRD2B, NIPBL, GSN, KIF13B, NOL3, DERA, IP6K3, KEL, ANKK1, PLEKHG1, MAG, GTF2IRD2, ARHGAP36, FA2H, CCDC122, ERBB3, OSBPL9, DYSF, CDK6, TMEM63A, MTF1, UNC5C, TGFB3, DBNDD2, NME7, GAB1, EML2, ZNF713, PMP22, NT5DC1, SPIDR, PAIP2B, TNC, CYP2J2, PLEKHG3, STAG2, NSMF, ZBED3, PIDD1, GARRE1, SNRNP40, QKI, RDH5, VAMP3, DLL1, TPCN1, LIPA, MRC2, ZNF394, RHBDL2, SLC24A1, LAYN, EMG1, NUDT1, GABPB2, S100B, NINJ2, DOCK5, TJAP1, CLCN2, ISYNA1, PRR18, LDB3, TMEM125, PHGDH, COBL, PRUNE2, POLA1, ARMCX6, FILIP1L, SLAIN1, LPAR1, GYPB, RNF13, FAM222A, USP35, SOX10, ZMAT1, VRK2, NPAS1, KLK6, PYCR2, POC1B, PHLPP1, SH3TC2, NCAPD2, EGLN3, NDE1, MAP4K4, C11orf24, PAQR6, PKP4, COL4A5, ZNF281, TCFL5, MDM4, MCAM, ELAPOR2, PSKH1, MAN2A1, PSMC3IP, CHD3, FOXL1, AMER2, GPR63, GLTP, FGF1, TP53TG5, NEURL1B, ATP7A, HPN, MARK4, NDRG1, ADSS1, TMC1, GLDN, ABHD18, RBP7, ATF7, AGMO, FGFR2, LARP6, SLC12A8, TSPAN8, LZIC, KIF1B, PIGT, BOK, MYO15B, TRIM59, ZNF326, LMTK1, FAM221A, MAL, CDR2L, SNX5, GPRC5B, GLIPR2, OMA1, ARHGEF10, AFMID, MAP3K11, ITPKA, NEO1, KRABD1, AAMDC, DOCK10, ALCAM, SLC12A2, FRMD4B, CDC14B, TMEM98, BEST1, HSD17B4, SLCO3A1, WWC3, TMC6, MGME1, LRRC8D, SKI, PTPDC1, DENND5A, CAPN9, PPM1F, CYP7B1, CADM4, MEN1, PRKCQ, SLC35F6, C5, ANLN, SPRTN, TF, CYP20A1, LAMP1, PCBP4, IPO13, C9orf85, CDH19, H3-3A, CD9, BCR, SPTLC2, TMEM229A, KCNA3, UFSP2, CDK5RAP2, H1-8, ZNF480, SMIM5, ARPIN, USH1C, GPR62, B3GAT2, FAM107B, PICALM, COL9A3, TRPC4AP, MYH15, MYO18A, CSRP2, DHFR2, ARHGEF37, UNC5B, SFRP1, KLHL32, PIEZO2, GALNT6, NENF, SEMA6A, BAZ2B, FNBP1, MAGT1, SYNJ2BP, KLF16, MYO6, GAB2, PDE6B, IKZF5, SSBP4, HSD11B1, C2orf68, CPOX, NPC1, IFT88, LDLRAP1, CERS2, SEMA3B, TMEM87A, AGAP2, SYTL5, LRRCC1, FEZ1, AGO3, COG4, SLC9A9, ERLIN2, MYO1D, ASPHD2, TMEM235, PROX1, PCNA, CYREN, SHC4, INF2, MYOT, SH3BP4, CLDN11, PSEN1, BCAS1, RBPJ, TSPAN15, LGR5, MRPS14, ANKAR, TBC1D22A, C10orf95, RTTN, POLR2F, ZFAND4, ZSCAN21, CD22, ADAMTS4, CXXC1, GRHL1, FOLH1, CPQ, NSRP1, ABCA2, CAPN3, ZNF354C, PLLP, DIP2B, MTURN, DNM2, ZNF536, NACAD, PRPSAP2, NCKAP5, LAMP2, CLMN, DBR1, SUN2, H3-3B, TBC1D12, WASHC5, CDK18, INPP1, POMT2, ANXA9, ARHGAP21, SNAPIN, HOXD1, PLEKHA2, MYLK, DIPK1C, SLC27A1, SMARCD3, FIRRM, ATP10B, CRTC3, DIAPH2, KIF6, TMEM170A, USP40, LARP7, PRKCSH, EVI2A, C2orf76, HHATL, MSH6, CERCAM, CCDC191, GRB14, KCNJ2, CTSV, PPWD1, DOCK1, TALDO1, TMBIM4, ELOVL1, CLCC1, CARNS1, NKX6-2, RDX, MBP, EFS, MATK, PNPT1, CGN, TMTC4, NKD1, ANKRD13A, USP54, FAM124A, SERINC5, WDR83OS, TMEM79, KLHL4, ANGPTL2, PTMA, RTKN, DHCR7, C21orf91, SRC, ZKSCAN1, SHB, IL3RA, PLA2G4C, SGK2, TMEM38B, TMEM273, TTC9B, RASL10B, LRP3, TET2, CYP4V2, CUEDC1, CNP, ERMP1, OLIG2, ENDOD1, RNF130, ENOSF1, SCN3A, RNF125, SLCO1A2, MOCS1, SMARCC1, STK24, PIGU, SPG11, CBFB, POMGNT2, SLC45A3, ARHGAP1, CLDND1, PTPRH, DUSP10, TRPV1, ANKRD65, SON, PTGDS, CLCA2, PPP1R14A, C1orf122, MOB3B, EMC10, BLID, OFD1, TSEN15, ZDHHC9, TCEANC2, MTHFSD, TMEM165, FBXO27, C1QTNF3, CEP85, C10orf90, ADAMTS14, BARD1, PWWP2B, TPPP3, SEPTIN8, P2RX7, SLC25A13, ZFTA, RASGRP3, CNDP1, VEZF1, TCP11L2, ASCC1, RFFL, SCD5, RCAN3, GJB1, TRPM6, PLEKHB1, MARCKSL1, ZNF652, NRDE2, IKZF2, PDLIM3, MKRN3, ZNF28, CHADL, ARAP2, WHRN, FUCA2, DSCAML1, ADAMTS16, PI16, GART, SALL1, SLC31A2, A4GALT, OLIG1, FOXN2, TYMS, EMC2, GNL3L, UGT8, CNTN2, PAQR4, MVB12B, CTNNA1, TTYH2, RPL37, HMSD, RASSF2, DYNC1LI2, SERGEF, SCD, REEP3, HDAC1, PRTFDC1, ZBTB20, FNTB, ACTL6A, GRM3, CFAP44, CRYAB, SLF2, HMGN2, LRIG3, AP3B1, GM2A, PLIN1, ARL10, DAPK2, CCNE2, ZNF565, DOHH, FMO4, SYNJ2, KIAA1958, CNTNAP4, SEC22C, MAP7, MANEAL, PAXBP1, ZNF532, SOWAHA, FAM3A, CMTM5, GEMIN8, CAPN13, RNASE1, PDE8A, MTUS1, PPFIBP2, LITAF, STAMBP, THOC3, GRHPR, ARRDC2, ST18, CTNNA3, DEPDC7, CYB5R2, NR1I3, ARHGAP22, MAP4K5, TRMT5, ICOSLG, AGPAT4, SF1, FLNC, MYO9B, PREX1, HESX1, FNTA, SFR1

Column: 41598_2025_15242_MOESM1_ESM.xlsx-MEyellow-hgnc_symbol
Genes (748): TRERF1, RASL10B, MOSPD2, ARRDC2, AQP1, TCF12, CHD3, NT5DC1, INF2, CREB5, SVEP1, SLC12A2, CD9, CEP85, ORAI1, SOWAHA, SEMA6A, TOB2, PRR18, SLC12A8, PHLPP1, MBP, TMEM165, TALDO1, FAM222A, DYSF, SFR1, CYP7B1, EMG1, MTURN, KANK4, KCND3, MRPS14, DOCK10, RHBDL2, C19orf12, DYNC1I2, SMARCC1, SERINC5, NSRP1, CYP2J2, SLC31A2, FNTA, IGSF1, SCN3A, UNC5B, TMEM254, ADAMTS16, RNASE1, SPRTN, C1orf198, ZDHHC9, TRIM26, NRDE2, IFT88, CERS2, DYNC1LI2, ZEB2, TMTC2, SHC4, RDH5, SLF2, CAPN3, CIRBP, PRR19, CLDND1, GYPB, PLAAT3, CDK6, STK24, EVI2A, ANKRD13A, ADSS1, ASCC1, TRPC4AP, CLDN11, CUEDC1, RASGRP3, TET2, PPP1R14A, KCNA3, SH3BP4, PMP22, TAS2R14, DHCR7, CFAP44, KEL, PTP4A2, CDH19, NKD1, OSBPL9, LIPA, FAM124A, NOL3, PADI2, ARL10, DUSP16, ZNF326, CGN, ELAPOR2, DAAM2, ZNF532, OTUD7B, CCDC122, PRR5L, BTD, WWC3, SNRNP40, ARHGAP1, EDIL3, LPAR1, CHADL, PLEKHG3, PLEKHA2, BCAS1, MAP4K4, TCP11L2, NAIP, LHPP, LRRC8D, MYO9B, LAYN, ZFP57, ZNF281, OLIG1, TRMT10B, PCBP3, ERI2, ZSCAN21, PTMA, REEP3, CPT2, ATP7A, PPP4R4, TSPAN17, TF, ETAA1, KLHL4, DHFR2, ZNF77, TRIM3, PRRC1, COG4, GGCT, FBXO27, C10orf95, CNP, HIPK1, PICALM, LRIG3, EML2, HSD11B1, UNC5C, NENF, PAQR4, AGMO, CHST3, FBXO7, TGFB3, MTMR10, CTSV, FAM229B, BCKDHB, RHOU, CRYAB, HOXD1, FUCA2, STAG2, MCM7, CPPED1, KLHDC8B, MPST, ANGPTL2, BBX, RBP7, BAZ2B, LMTK1, POC1B, GNL3L, MSH6, ARHGAP21, SLC29A4, RNH1, MGME1, RIMBP2, ADARB1, SYTL5, C9orf85, CYP27A1, ZNF480, PAQR6, TRPV1, GJB1, PDE8A, TRMT5, VEZF1, TTYH2, RNF130, ITPKA, KIF13B, FMO4, RHOF, PLA2G4C, ANO4, TGFA, ZNF518A, HPS5, GAB2, JAM3, ADAMTS14, FRMD4B, WASHC5, AFMID, RAB24, MAG, SF1, WIPF1, TPPP3, ZNF300, SLC45A3, QKI, SERGEF, ZMAT1, MKRN3, GJC2, FCSK, NCAPD2, ZGRF1, MYRF, PHIP, AMER2, ATP10B, MAST1, DEPDC7, DLL1, HDAC1, PAIP2B, ICOSLG, MATK, PSKH1, GABPB2, CSRP2, SFRP1, TP53INP2, UGT8, LSMEM2, ASPA, RASSF2, TCFL5, PTPDC1, NINJ2, ERLIN2, TMC6, SCD5, SMIM5, PTGR2, CDK5RAP2, TTLL7, PRKCSH, AAMDC, MOBP, BARD1, PIEZO2, TMEM273, DMBT1, NHSL3, GRM3, SEMA4D, FHIP1A, POLR2F, PCBP4, SFT2D1, ANKRD40, NCKAP5, SUN2, TMEM98, CAPN13, PHLDA3, AKAP19, CHD1L, S100B, CENPB, PHGDH, CDC14B, SLC24A1, FAM3A, CXXC1, CLMN, ATF7, SEMA3B, THBS2, CYP20A1, HSPA2, LAMP1, PIGO, CAPN9, ABCA2, ARHGEF10, ZNF713, GUSB, CLCA2, BLID, DENND5A, TMTC4, DERA, USH1C, GRB14, ERMP1, TSEN15, NKX6-2, AGPAT4, PWWP2B, ARMCX6, PKD1L2, TRPM6, LIPT1, AGO3, SPATA6, SLC7A6OS, PYCR2, ARHGAP23, COBL, ZNF354C, PACC1, BOK, DBR1, SEC22C, HDAC11, MYO6, LRRCC1, ZNF397, TRIM4, NSMF, IKZF2, MYO18A, RFFL, PLEKHG1, PIGT, PDLIM3, SLC6A8, PTPRH, PPM1F, THOC3, GPR63, C11orf24, DPF1, SSBP4, ENPP2, KIAA1958, ANKK1, CNTNAP4, DSCAML1, SLC22A15, NME7, PLEKHB1, ARHGAP28, ZBTB37, FA2H, AP3B1, DBNDD2, JPH1, ST18, CYREN, PIP4K2A, FOXN2, PREX1, PIBF1, S1PR5, ZNF501, PRPSAP2, TTC9B, DAPK2, MTHFSD, DRC8, TMEM235, PHACTR4, HIPK2, ZBTB20, HHATL, ANKHD1, EFHD1, EMC10, URI1, TYMS, RPL37, MTUS1, GART, CARNS1, SEPTIN8, TMEM38B, ARHGAP22, KLF16, PKP4, GEMIN8, ELOVL1, LITAF, KCNH8, MYO1E, C1QTNF3, CDC42EP2, CPLANE2, MAP4K5, STAMBP, FIRRM, PI4K2A, TMEM63A, TMEM144, TBC1D12, PCNA, MTA3, TSPAN8, ACHE, MDM4, KIF1C, FILIP1L, SLC25A42, ABCA8, ISYNA1, ZDHHC20, MANEAL, C2orf76, PSEN1, NIPBL, TMEM125, ASPHD2, ARHGAP36, MARCKSL1, CDR2L, GALNT6, SNX6, H3-3A, MOG, NEO1, TMC1, FRYL, TMEM170A, ABHD18, CTNNA1, TSPAN15, POLA1, SLC39A11, MAP3K11, CD22, SHB, KIF6, FAM221A, MOCS1, TMBIM4, TPRN, ALDH1A1, SRRM1, SLC10A2, RTKN, LGR5, NACAD, HARBI1, ZNF536, GM2A, ZNF146, ASPRV1, BCR, SLC9A9, CD38, NFYA, CCDC121, SKI, PROX1, ANKAR, GARRE1, CDK18, SOX10, WDR83OS, PLP1, HAT1, CLCC1, TBC1D22A, LARP7, CLCN2, CYTH1, HSD17B4, GOLGA7, SLC27A1, MRAS, PLIN1, SRC, PAXBP1, CBFB, LRP3, SCD, SLC35F6, TANC1, NR1I3, SLC5A11, GLTP, IP6K3, OMA1, WHRN, CNDP1, GTF2IRD2B, TMEM218, ZNF664, MYOT, LARP6, SPG11, PNPT1, SLC48A1, OFD1, HMGN2, SPIDR, SEPSECS, GTF2IRD2, ZFTA, WSCD1, EGLN3, UFSP2, MOB3B, TAF7L, PXK, SALL1, BCL9L, CYB5R2, FOXL1, H3-3B, NPC1, DUSP10, COL4A5, CDKN1B, FGFR2, SGK3, GRHL1, HESX1, PLEKHH1, CCDC191, SPSB2, BBIP1, AATF, CPQ, TJP1, NDE1, DIPK1C, SLC35B2, AGAP2, PTGDS, SGK1, ANP32A, MARK4, ACTL6A, PLPP2, ALCAM, PDE6B, PTER, MTF1, COLGALT2, ZKSCAN1, LDB3, THAP9, MYO1D, C10orf90, USP40, BEST1, PPFIBP2, GAB1, ADAMTS4, ARHGEF37, RASGEF1A, CCDC88A, INPP1, HMSD, ARPIN, GRHPR, DIAPH2, FNBP1, PSMC3IP, SPTLC2, BIN1, ZNF83, MAL, MYLK, C21orf91, ANLN, IL3RA, TMEM79, EFCAB14, SNX5, TP53TG5, MAP7, ZNF691, RBPJ, DLC1, DNM2, ADIPOR2, SHTN1, PRPF3, BHLHE41, CMTM5, SLC35D2, ZNF394, ZNF652, CADM4, CLCA4, ENOSF1, ZNF28, TJP2, IFT140, ZFAND4, DIP2B, DLG1, TJAP1, LDLRAP1, MRC2, MYO15B, TP53INP1, SGK2, PCSK6, TCEANC2, DOCK5, NDRG1, C5, PLD1, GLIPR2, OPALIN, DOHH, ANXA9, LACC1, PI16, VRK2, OLIG2, ERBB3, FAM107B, TMEM229A, B3GAT2, ADGRE5, IKZF5, SYNJ2, EMC2, H1-8, KIF1B, CNTN2, TRMO, MEN1, UBXN11, NEURL1B, COL9A3, HPN, ZNF565, FNTB, SLAIN1, MCAM, PIDD1, TWIST1, KCNJ2, SIRT2, P2RX7, SLC44A1, SH3D19, TMEM87A, DOCK1, KLK6, AASS, TASOR, CPOX, NOL8, PIGU, SELENOP, ZBED3, PLLP, USP54, ATG4C, SMARCD3, TPCN1, MAT2A, PRKCQ, SON, CCNE2, POMGNT2, SNAPIN, LAMP2, RNF125, FEZ1, THADA, MVB12B, SLC25A13, MYH15, NPAS1, SOX8, DDRGK1, DOCK9, VAMP3, TNC, CNKSR3, MAGT1, CERCAM, PRTFDC1, CYP4V2, BACE1, RDX, TMC7, CTNNA3, SLCO1A2, PHLDB1, LZTS2, ENDOD1, GPSM2, RTTN, DUSP8, EFS, PRUNE2, FLNC, GPR62, ERMN, LZIC, FGF1, C2orf68, ARAP2, GSN, SLCO3A1, RNF13, HHIP, KLHL32, ATP11A, SYT9, CDKAL1, GPRC5B, POMT2, USP35, TRIM59, GLDN, PPWD1, KRABD1, FOLH1, MAP6D1, SYNJ2BP, ANP32B, NEK3, SH3TC2, RCAN3, KATNA1, NANOS3, MAN2A1, CDKN1C, CRTC3, ANKRD65, AIF1L, NUDT1, IPO13, NOTCH1, C1orf122, MYBL1

Column: 41598_2025_15242_MOESM1_ESM.xlsx-MEsalmon-ensembl_gene_id
Genes (237): MBLAC1, TIMM29, ZNF382, TSHZ1, PBX3, DCUN1D2, CCDC171, COX19, SEC31B, SND1, SYPL2, CIAO2A, TTLL12, FRMD4A, KDM2B, ZNF544, ARHGEF33, CCNG1, DZIP1, ZNF490, DAZAP2, SEC16B, SLC35E2B, ANKRD27, CKS1B, DNAJB12, RNF112, VWA5B2, TANK, PTGES2, NDUFA10, CYP2C8, XPC, DIAPH1, CYB5A, ZFAT, PTGR1, DESI1, HCFC1, BCAS4, CTBS, MAPK8IP3, CIT, ATP5PO, GRM4, KIF5A, TRPM2, METTL21C, PABPC1, ATN1, SELENOK, RECQL, SNRPD3, RHOBTB2, DUSP1, PABPC1L2B, TIAM2, ERCC6, FMN1, SCN10A, ZNF667, ATP8B2, SULT1A2, RANBP3, NCK2, ZNF444, NQO1, RPN1, EIF1AD, PTF1A, TRRAP, SEC23B, MFSD1, TRIO, NF2, LMO7, CAMK1D, PPARD, ATP2B3, HAGHL, USP22, ULK2, CFAP221, HTR1E, CRIP3, RABL2A, ULK3, FBXO46, PTPRU, SAC3D1, ACKR3, CDON, SHLD2, ZSWIM5, RSU1, UNC119, INPP4B, NARF, NCKIPSD, POLQ, PNMA3, CELSR2, JDP2, WIPF3, SYNE1, RRP12, VTI1A, A4GALT, SETD1B, NDUFAF2, ADPRHL1, RAP1B, VIPR2, CUL7, MTHFR, CDC6, POU6F1, SYNC, CACNA1A, NAA40, FOXK1, LZTS3, GRAMD4, FAM219B, RAI1, MCM3, ROS1, CNNM1, CEP250, HIC2, GLB1L3, TRAPPC2B, MAPRE1, TRMT2B, KCNT1, SRPRA, USP43, NAGK, PPFIBP1, PIAS2, NCDN, KSR2, PPP2R2D, MAOB, CIAO2B, USP2, SIMC1, RHOA, KAT2A, SPATA17, GRIP2, CDK5RAP1, SLC2A11, KDM5B, CSMD2, ABCB9, RNF217, TRIM51, RHBDL3, GSE1, MNMIP1, ITSN1, RPUSD4, CREB3L3, KDELR2, RASGRP2, SUGP2, PLEKHM2, ZBTB10, CACNA1B, NXF1, RBM14, PLEKHA6, L1TD1, GALNT16, BCL7A, MAP4K2, MAST4, TMED10, SAMM50, MCMDC2, RSKR, ARHGAP15, TMEM50B, STK31, HES1, MYO9A, GARNL3, ZDHHC8, ZNF8, SUGP1, LRFN2, SLIT2, CHD2, AXIN2, PTK2B, CYP4A22, WIPF2, GREB1, HPSE2, LRRC28, FOXK2, MRTFA, USP19, SPPL2A, P4HA1, PI4K2B, UBR4, VILL, EDC4, RNF220, ANKRD30BL, CTSD, CIMIP7, ARHGEF11, KIAA1671, YPEL3, FOXD4, PCDHGB3, SEPTIN6, LSM14B, MTUS2, CRHR2, PPP6R2, CCDC136, LYPD5, H2AC6, AHR, TMED5, CCN2, TXNDC5, ABCC8, ANKS3, SLC27A6, PANX2, PLPP7, SLC35F3

Column: 41598_2025_15242_MOESM1_ESM.xlsx-MEsalmon-hgnc_symbol
Genes (248): USP22, WIPF3, EIF1AD, DESI1, CDON, FOXK2, TRPM2, ZNF382, METTL21C, MNMIP1, HTR1E, PTGES2, ARHGEF11, PPARD, CDC6, TSHZ1, LRFN2, USP2, PABPC1, RSKR, ZFAT, NCKIPSD, MAP4K2, RANBP3, SND1, PPP6R2, HPSE2, SPATA17, RHOBTB2, POLQ, PBX3, ARHGAP15, SLC35F3, AHR, RBM14, RAI1, CRHR2, GRAMD4, GSE1, LMO7, TIAM2, POU6F1, NDUFAF2, RRP12, KDM2B, TANK, XPC, RPUSD4, TRAPPC2B, ZNF444, CTBS, LRRC28, MAPK8IP3, CYB5A, SIMC1, RNF112, MTHFR, SLC27A6, PIAS2, CACNA1A, DAZAP2, INPP4B, PLEKHA6, GREB1, TRRAP, SLC35E2B, TCEAL2, HAGHL, ADPRHL1, CEP250, MCM3, FMN1, CAMK1D, CKS1B, CDK5RAP1, VTI1A, CFAP221, ULK2, VILL, RECQL, HIC2, SULT1A2, ABCB9, TMEM50B, GARNL3, PANX2, UNC119, NCK2, SEC23B, NMB, ULK3, CCNG1, TRIM51, PCDHA10, ZBTB10, SYNE1, RASGRP2, TMED5, ATN1, UBR4, L1TD1, P4HA1, RHOA, KIF5A, PTF1A, HCFC1, PTPRU, SNRPD3, NAA40, SLIT2, MTUS2, MCMDC2, ERCC6, SUGP2, RHBDL3, ACKR3, TMED10, PABPC1L2B, ROS1, KCNT1, ZNF8, LZTS3, GLB1L3, MFSD1, PCDHA12, PLPP7, BCAS4, GRIP2, RNF220, VIPR2, SUGP1, DIAPH1, NXF1, TIMM29, CNNM1, CYP4A22, AXIN2, ZSWIM5, SCN10A, CELSR2, PTGR1, ZNF544, AAK1, DUSP1, DNAJB12, MRTFA, KIAA1671, JDP2, BCL7A, MYO9A, NARF, LSM14B, GALNT16, SAMM50, VWA5B2, YPEL3, KDELR2, GPR179, ABCC8, PTK2B, PCDHA13, SETD1B, ATP8B2, NDUFA10, CUL7, FRMD4A, DCUN1D2, PPP2R2D, SHLD2, KSR2, TAS2R8, NCDN, SEC31B, STK31, CCN2, H2AC6, NAGK, HERC2, TXNDC5, CTSD, CIT, ZDHHC8, FBXO46, RABL2A, ZNF490, ATP2B3, CSMD2, MAST4, PI4K2B, CIAO2A, HES1, ARHGEF33, ANKS3, ITSN1, KAT2A, RNF217, ANKRD27, SEPTIN6, RAP1B, CIAO2B, SEC16B, SLC2A11, CREB3L3, TRMT2B, NQO1, RPN1, CYP2C8, ATP5PO, MAPRE1, KDM5B, SYPL2, MAOB, ZNF667, CRIP3, CCDC136, COX19, SPPL2A, SAC3D1, USP43, TTLL12, ANKRD30BL, FOXK1, RPN2, FOXD4, CHD2, NF2, PNMA3, EDC4, WIPF2, SRPRA, RSU1, TRIO, LYPD5, PPFIBP1, PCDHGB3, SYNC, CACNA1B, SELENOK, FAM219B, USP19, CCDC171, MBLAC1, RAB11FIP3, PLEKHM2, CIMIP7, GRM4, PCDHA8, DZIP1

Column: 41598_2025_15242_MOESM1_ESM.xlsx-MEred-ensembl_gene_id
Genes (498): CTSZ, HOXB7, COL17A1, ZNF516, CCDC62, DRGX, CCDC38, CCL11, MND1, ERAS, ZNF521, UGT2B11, CEP152, PLA2G2A, PTTG1, PSMA8, CCDC158, TRIM55, MSANTD1, LDLRAD2, OR4C13, TMEM108, LEMD1, HOXD4, MTNR1B, GANAB, PDGFRA, HRH4, C8orf48, OR5H15, CWF19L1, ASPM, KLK11, MRPL14, OR5D13, WNT9A, PHF2, FOXC2, UGT3A2, TSC1, CNBD2, PIGR, LEPROTL1, LIPC, RYK, EDDM3B, WNT11, OR2D2, NTF3, KCNE5, MYH2, CALCOCO1, MIA2, RBMY1B, RGS13, DHRS4L2, KIF14, OXGR1, TEX26, CGA, MRPS5, LRRK2, PLK4, LGALS8, PASD1, CDCA4, FLG2, GNAT2, KLK9, SLC6A13, PF4V1, VAX1, WNT10B, ZNF738, ABHD15, TCF7L1, SP8, FCAMR, GDF3, ZBTB25, GRAMD1B, DPPA2, KRT82, FRAT1, ANXA10, OR5AU1, USH2A, PCTP, EEPD1, TEKT1, PRM3, USP9Y, EPGN, FGG, GAR1, CYP4Z1, ANKS4B, BPY2B, CCDC185, OR2L13, ITK, PAGE3, SPRR4, TENT5D, ASCL4, FGB, OR8K5, SLC25A21, CKM, OOEP, TBPL2, SLC35F4, URB1, MARS2, RS1, MS4A8, GADL1, ACBD5, KLHL14, NCF2, MATN4, CHRNA3, GALNT3, OR51Q1, TYW5, GNB3, CST8, ETHE1, EYA4, SLC35G3, C8B, LHX5, FUBP1, KIAA1210, HGH1, CLDN22, NEUROD4, S100Z, STK17B, PAPPA, NKX2-1, IGSF23, DNMT3L, KLF14, CTRB1, OR4P4, SERP2, CEACAM18, OR52B4, MAGEB4, NANOGNB, PRM1, BRDT, F13B, IRGM, FER1L6, OR51A4, OPHN1, SCARA5, SLC24A2, OR52N1, TAF1C, OR9I1, TTLL2, LPO, NID1, CD1B, ESRP1, BTG4, UTS2B, NTF4, CRYBA1, HEPHL1, DZIP1L, MAGEB16, TRIM63, CALHM4, OR1A1, GPAT4, FAM209B, TARDBP, SLC22A1, PKHD1, EHHADH, TMEM187, DEFB115, HDAC8, SORT1, FGF19, KCNK18, KDM6B, SFXN2, GDF6, DDX53, COL13A1, LYSMD3, RNF212, OR5M11, EPO, CRCT1, PROK2, EZH2, OR2C3, GCSAML, ENTHD1, VPS37B, MAPK15, GLRB, KHK, SCML4, TXNRD3, POLR3D, GTSF1, ICAM4, ANO1, HOXA3, DDT, STON1-GTF2A1L, GK2, SLC39A13, NMBR, MMP26, OR6C76, ABHD16B, MGAT5, B4GALT2, ANGPTL3, TENT4B, TMEM207, GJD3, TEX50, NANP, DLX5, DAZ2, MYH8, SHQ1, OR9K2, CDX4, NAA11, CD207, RXFP2, TMPRSS11D, TESMIN, C10orf71, KRTAP10-11, CEP135, TPD52L3, ZBTB49, FOXN4, LSS, WFDC12, FSHB, RBBP8NL, ZNF160, C1QTNF9, C7orf25, SFRP4, GRP, TSLIG1, TMIGD1, SPDEF, UNC93A, H2BW1, EOMES, BTLA, HOXC8, TRIP4, ZNF417, IQGAP1, TMEM202, KHDC3L, AGBL1, POLH, SH2D1A, CFHR1, C16orf54, ZNF548, SRY, DSG4, TUBA3D, DYDC2, OR1G1, AGXT2, NFIB, PLAC1, OR56A5, HJURP, FABP2, EDAR, VWA3B, A4GALT, PNLIPRP3, SUCNR1, PYY, SERPINB3, SLC44A4, GPR37, ASB17, KRTAP19-6, FAM9C, XIRP2, TET3, TUBB1, BLVRB, GOLGA2, CHMP4C, CDCA7, SNTN, ADRA1D, GP2, KRTAP15-1, TMEM270, SLC16A10, MXRA5, COX7B2, ELL3, MPHOSPH8, F11, VEGFA, OR5H2, TIGD6, RAD54L2, FDX2, OLFM2, F8, PRDM14, CA8, POU2AF1, SLC36A2, SIPA1L3, ARL11, PGLYRP4, OR4A16, CDC20B, DCTN2, QSER1, WFDC10A, CD72, POTEA, PAX6, BUB1, PTCHD3, EPM2AIP1, MYO3B, PLA2G4D, TEX35, RNASEK, EDDM3A, SOX4, EIF2S1, HAUS3, OR4D9, ABCA12, AGTR1, BCL10, PBRM1, AHNAK2, MMP27, ZC3H7B, A4GNT, VNN1, OR8H2, CYB561D2, ZCCHC4, RAX, DNAJC8, BTN2A2, KRTDAP, STYXL2, SPIC, TBC1D14, OR1A2, OR5K4, XRN2, SLFN11, FGA, IFT74, KRTAP24-1, HDAC4, IBSP, PRKCE, OR5AP2, RAD51, PDCL2, MYH4, METTL3, PACS2, PHTF2, CABS1, SLAMF6, ACOT6, TSLP, RAB11FIP1, FIGNL1, PRKAA1, GYS2, DES, JSRP1, GRM6, PLS1, DNAI3, TMEM220, UTP14A, DEFB110, MGAM2, IFNG, MAX, COL15A1, ADGB, LRRN4, OR52N2, DEFB126, BRD8, GLRA2, GRIN3A, DPPA3, RPS6KA3, IZUMO2, HGD, ECE2, LRRIQ3, CENPU, C1QL2, PLSCR5, ITGA10, RNF39, SKA3, RMI1, SLC17A8, GREM2, GUCA1C, TMPRSS11A, AWAT2, PFKFB2, MNX1, CLEC3A, FOLR3, CRX, CA5A, MPLKIP, SLC22A6, CAMP, CRISP3, CHEK1, CFAP210, POU5F2, PLA2G2E, AFP, MAB21L4, EYA3, SPRYD7, MT4, KDELR3, TRDN, TSSC4, SLC5A9, RNF144A, TNNI3K, RPTN, TJP3, OR6N2, NLRP8, SIGLECL1, OR5I1, SPMIP7, MAGEA1, MUC15, MAP10, GALNT4, TTL, DMD, HBZ, CLIC6, SPOCD1, RNASE12, RAB33B, TEX14, TAS2R40, AXDND1, OR8G5, ESR2, PTPRK, OR5J2, OR10K1, SPATA45, GCNT1, CASQ2, ATP1B4, CCR7, LOXL1, CPA1, OR2J3, LRRC66, TINAG, PAGE1, IL17RD, SERPINB10, CLASRP

Column: 41598_2025_15242_MOESM1_ESM.xlsx-MEred-hgnc_symbol
Genes (527): TNNI3K, CGA, RAX, TESMIN, FGG, FABP2, DHRS4L2, NTF3, PLA2G2E, FOXC2, IBSP, RPTN, TMEM202, GADL1, F11, PRM3, SFXN2, PF4V1, MMP26, SLC6A13, DCTN2, TARDBP, HRH4, TXNRD3, HAUS3, USP9Y, CLEC3A, UTP14A, DRGX, CATSPERB, TMIGD1, MPHOSPH8, RYK, EIF2S1, NID1, IGSF23, FSHB, CRISP3, RNASE12, TTL, MAX, WFDC12, LRRC66, ZNF548, RAD54L2, CEACAM18, FGF19, OR9K2, TSSC4, SERPINB3, HOXB7, F13B, NMBR, GCSAML, TMEM270, STYXL2, TET3, LGALS8, GREM2, OR4A16, POTEA, VEGFA, GRP, ERAS, FIGNL1, MNX1, SPIC, C8orf48, GYS2, OR2L13, OR6C76, MS4A8, CCDC62, ASCL4, SLC35F4, UTS2B, BUB1, CDX4, C1QL2, MYO3B, METTL3, ZBTB25, ACBD5, CALHM4, GCNT1, EZH2, EYA3, HOXC8, PIGR, ZNF521, TCF7L1, PIWIL1, FRAT1, TMPRSS11D, PTCHD3, EDDM3B, KDM6B, CCL11, EOMES, WNT10B, REC8, ZC3H7B, SIGLECL1, AFP, LRRIQ3, CA8, ABHD15, ICAM4, SORT1, WNT11, TCF19, OR5J2, PNLIPRP3, GANAB, DEFB110, HDAC8, NLRP8, WFDC10A, BTN2A2, BRD8, CD72, ADGB, HOXA3, EDAR, COL15A1, ASB17, AGTR1, HOXD4, PRDM14, HDAC4, VWA3B, BRDT, TMEM207, PNLIPRP2, VNN1, RNASEK, GLRA2, TMEM108, OR6N2, PHF2, TRIM55, ADAM2, FAM209B, KRTAP10-11, CDCA7, EHHADH, COX7B2, POU5F2, SLC5A9, ASPM, CCDC185, ANKS4B, ANO1, NANOGNB, SP8, CPA1, CAMP, FOLR3, ANXA10, PFKFB2, TBPL2, RAB11FIP1, NANP, SLC22A1, CTRB1, ATP1B4, KRT82, DDT, SPMIP7, TINAG, FAM9C, SERPINA10, VPS37B, OR51Q1, STON1-GTF2A1L, ZNF738, SPATA45, DEFB126, GRM6, MYO19, BTG4, TMPRSS11E, A1BG, DNAI3, CHEK1, HGH1, TRIP4, RAD51, ARL11, OR2D2, ENTHD1, CCDC38, NKX2-1, SPRYD7, MRPS5, UNC93A, PSMA8, IRGM, DNAJC8, TEX50, CRCT1, OR5M11, OR5AP2, KRTDAP, C1QTNF9, ECE2, STK17B, CD1B, CYB561D2, RBMY1B, KRT12, PAPPA, GOLGA2, MXRA5, BTLA, F8, EDDM3A, CRX, GALNT3, CASQ2, TRDN, CWF19L1, DEFB103B, LSS, OR52N1, RPS6KA3, LYSMD3, MTNR1B, SLC44A4, KCNK18, FLG2, ZNF160, NAA11, PACS2, KRTAP15-1, OR10K1, PROK2, ZBTB49, PAGE1, CLASRP, TPRKB, GRIN3A, SPOCD1, GRAMD1B, LDLRAD2, IQGAP1, NCF2, RMI1, MARS2, XIRP2, PLSCR5, DAZ2, TTLL2, MAGEB16, MSANTD1, GP2, OR2J3, PHTF2, GALNT4, SLC36A2, DEFB134, SLFN11, TMC4, MIA2, CEP135, OR56A5, LEMD1, AGXT2, RAB33B, SH2D1A, GLRB, MATN4, COL17A1, PLAC1, OR5D13, TJP3, ITGA10, SCARA5, OR4C13, IFNG, SLC17A8, C17orf78, SERPINB10, OR8H2, SEMA7A, PCTP, LRRN4, KLF14, TBC1D14, HEPHL1, NTF4, PRM1, ZCCHC4, OLFM2, ARHGAP11B, TMEM187, PASD1, GPAT4, ITK, POLH, CLIC6, NFIB, AGBL1, TEX26, SOX4, CENPU, MND1, TUBA3D, GJD3, PRKCE, EPM2AIP1, CYP4Z1, FGB, KDELR3, OR5H2, KLHL14, FOXN4, PDCL2, QSER1, MMP27, EPGN, UGT3A2, OR4D9, SLC22A6, OR5P3, CHRNA3, OR4P4, SLC25A21, PLA2G2A, LEPROTL1, SLC24A2, S100Z, C7orf25, CDCA4, SPDEF, SCML4, OR6B1, SHQ1, OR8K5, LHX5, MT4, AWAT2, ZNF417, OR2C3, ESRP1, MGAT5, CTSZ, GNB3, UGT2B11, C10orf71, CCR7, MGAM2, PGLYRP4, CFHR1, KIF14, OR5K4, DEFB115, PYY, PAGE3, TENT5D, ADRA1D, CNBD2, FGA, GNAT2, MYH2, BLVRB, WNT9A, A4GNT, SEL1L2, TRIM63, SRY, TMEM220, OR5H15, IFT74, RS1, OR4K2, PRKAA1, ETHE1, CKM, OR9I1, CDC20B, HBZ, POLR3D, TIGD6, LIPC, KHK, KRTAP4-9, KIAA1210, TAS2R40, CST8, KLK9, CLDN22, PLS1, NEUROD4, LPO, TSLIG1, EYA4, SERP2, C8orf33, LOXL1, MRPL14, SLC16A1, PTTG1, RXFP2, RNF39, TAF1C, FER1L6, EPO, DPPA3, SLC35G3, OR1G1, MAGEA1, RGS13, ABHD16B, SKA3, MYH8, LRRK2, AXDND1, MYH4, TYW5, CHMP4C, TPD52L3, SLC39A13, GTSF1, CA5A, TEX14, PKHD1, MAPK15, MPLKIP, PBRM1, OR4N5, AHNAK2, CEP152, FCAMR, CRYBA1, OR1A1, KLK11, CES5A, FUBP1, PDGFRA, CCDC158, MAB21L4, COL13A1, USH2A, ANGPTL3, DDX53, HJURP, TEX35, DNMT3L, SIPA1L3, DPPA2, GAR1, DSG4, OR8G5, EEPD1, MAGEB4, POU2AF1, SPRR4, DLX5, TMPRSS11A, OR1A2, KRTAP24-1, OR51A4, TSLP, C16orf54, GPR37, KHDC3L, GUCA1C, SUCNR1, OR52B4, XRN2, RNF144A, OR5I1, SLC16A10, RBBP8NL, HGD, H2BW1, BCL10, DYDC2, CD207, PTPRK, ACOT6, IZUMO2, PADI3, SLAMF6, URB1, JSRP1, TUBB1, PLK4, VAX1, ZNF516, DES, RNF212, C8B, CALCOCO1, PLA2G4D, OR5AU1, SFRP4, GDF3, TENT4B, IL17RD, BPY2B, PAX6, KCNE5, ABCA12, SNTN, KRTAP1-5, GDF6, CABS1, DZIP1L, MUC15, CRYGD, GK2, TEKT1, OOEP, TSC1, KRTAP19-6, FDX2, MAP10, ESR2, B4GALT2, CFAP210, ELL3, OR52N2, DMD, OPHN1, OXGR1
